Paper: PMC6396926
Source: Rummagene, which extracts columns of genes from supplementary tables. Genes are given as human symbols even where the study used another organism, and not in the table's order.

Column: pone.0211491.s002.xls-Sheet1-Unnamed_1
Caption: mRNAs were identified by univariable cox regression with the P <0.05 in training set (**S2 File**)  The mRNA with p-value less than 0.05 in univariable cox regression analysis.(XLS)  Click here for additional data file
Genes (733): ABAT, ABCA4, ABCD2, ABHD11, ABI3BP, ACTA2, ACTC1, ACTG2, ACVR1C, ACY1, ACY3, ADAM11, ADAM33, ADAM7, ADAMTS4, ADAMTS6, ADAMTSL1, ADCY1, ADCY2, ADGRA2, ADGRF5, ADGRG5, ADGRL4, ADH1C, ADRA2A, ADRB2, AFAP1L2, AICDA, AIM2, ALDH3A1, ALOX15B, ALOX5, ALOXE3, ALX1, AMH, ANK1, ANLN, ANO3, ANTKMT, AOC1, APBB1IP, APCDD1L, APLP1, APOBR, APOC1, AQP6, AR, ARG2, ARHGAP20, ARMH4, ASF1B, ASIC4, ASPM, ASPN, ASRGL1, ATG16L2, ATP1A3, AURKB, B3GALT5, BAMBI, BCL2L10, BCL6B, BDKRB1, BDKRB2, BEST3, BEST4, BIN1, BIRC5, BMPR1B, BRCA1, BRCA2, BRIP1, BRSK2, BUB1, BUB1B, C16orf89, C19orf33, C2orf72, C3AR1, C3orf70, C3orf80, C9orf50, CACHD1, CACNA1C, CACNA1E, CACNA1G, CACNA1H, CACNA2D4, CALCB, CALHM5, CAPG, CARMIL2, CASQ2, CATIP, CAVIN3, CCDC136, CCL11, CCL19, CCL21, CCL26, CCL3, CCN4, CCNB2, CD14, CD1A, CD248, CD300LF, CD33, CDC20, CDC20B, CDC25C, CDC45, CDC6, CDCA2, CDCA5, CDH1, CDH11, CDH13, CDH6, CDKN1A, CDKN3, CDT1, CEBPA, CEL, CENPA, CENPE, CENPF, CENPI, CENPK, CENPU, CEP55, CFAP144, CFAP157, CFAP52, CFAP65, CFAP95, CFB, CFHR1, CHAC1, CHIT1, CHRNA1, CHRNA5, CHRNB1, CHST4, CILP2, CITED4, CKAP2L, CKMT1A, CKMT1B, CKS2, CLCNKB, CLDN11, CLDN3, CLEC5A, CLIC6, CLMB, CLNK, CLSPN, CLUL1, CNFN, CNN1, CNTN6, COL11A1, COL12A1, COL14A1, COL1A1, COL23A1, CR2, CRACR2B, CREG2, CRIP3, CRP, CRYBB1, CSF1R, CSPG4, CST2, CTHRC1, CTSD, CXCL13, CYB5A, DAAM2, DACT3, DBNDD1, DCC, DDN, DDR2, DEPDC1, DGKI, DLGAP1, DLGAP5, DLL3, DNA2, DNAAF3, DNASE2B, DNM3, DNMT3B, DPEP2, DPT, DRC7, DTL, DTNA, DUSP10, DUSP9, DYNC2LI1, DYNLT4, E2F2, E2F7, E2F8, EBF1, EDARADD, EDNRA, EFHD1, EHD2, ELN, ELOVL2, EME1, EN1, ENTREP2, EPB41L4B, EPOP, ERC2, ERFE, ESCO2, EXO1, EYA4, F2R, F3, FAM111B, FAM162B, FBLN1, FBLN7, FBP1, FBXO43, FDXR, FGF18, FGF7, FHL5, FIBCD1, FJX1, FLRT2, FLRT3, FMN2, FMO5, FN1, FNDC4, FOLH1, FOXA1, FOXC2, FOXD1, FOXD4L1, FOXF2, FOXM1, FRZB, FSHR, FST, FTCD, FUT1, FXYD1, FXYD6, FZD1, GABBR2, GABRD, GAD1, GAL3ST3, GAL3ST4, GALNT11, GALNT5, GAS1, GATA3, GATA5, GBP4, GDF5, GDF6, GDNF, GJA4, GLI2, GLOD5, GLYATL1, GMNC, GNA14, GPC3, GPR15LG, GPR173, GPR4, GPRIN1, GRB14, GREM1, GRID1, GRIN2A, GRIP2, GRM5, GTSE1, H2BC11, H2BC26, H2BC9, H3C10, H4C9, HABP2, HAGHL, HAO2, HAS2, HECW2, HHIPL2, HJURP, HMCN1, HMMR, HOXA13, HOXC13, HOXD10, HOXD11, HPCA, HPCAL4, HRCT1, HS3ST1, HS3ST3B1, HSD17B6, HSPB2, HSPB6, HYDIN, IDUA, IGF2BP3, IGFBP2, IGFBP5, IGFBP6, IGFN1, IGLON5, IL11, IL13RA2, INSC, INSYN1, IQGAP3, IRX3, IRX5, ITGA11, ITM2A, JPH2, JPH3, KBTBD12, KCNH2, KCNJ6, KCNK17, KCNN3, KCNS1, KCTD4, KIF14, KIF15, KIF18A, KIF18B, KIF20A, KIF26A, KIF2C, KIF4A, KIF5C, KIFC1, KLHDC8A, KLRG2, KNL1, KRT20, KRT222, KRT34, KRT7, LAIR1, LBX2, LDLR, LEF1, LEFTY2, LGI4, LHFPL6, LHX1, LHX6, LILRA1, LILRA2, LILRA4, LILRB4, LINGO1, LMNB1, LMNTD2, LMO1, LMOD1, LMX1B, LNP1, LOXL2, LRRC10B, LRRC25, LRRC31, LRRC75B, LRRN4, LTBP2, LYG1, LYPD6, LYPD6B, MACC1, MAJIN, MAPK15, MARCO, MCCD1, MCM10, MEIS2, MELK, MEOX1, MEOX2, METRN, METTL27, MFAP3L, MFAP4, MFGE8, MGAT3, MGP, MIOX, MKI67, MLPH, MMP15, MN1, MND1, MPO, MRGPRF, MSI1, MSLN, MSR1, MT1E, MTURN, MYB, MYBL2, MYO16, MYO1A, MYO3B, MYOCD, MYOM1, MYRFL, NAT14, NAT8, NBL1, NCAPG, NCAPH, NCEH1, NCOA7, NDC80, NDNF, NEIL3, NEK2, NETO2, NEURL1B, NICOL1, NIPAL1, NIPAL4, NKAIN3, NKAPL, NKD1, NME9, NOTCH3, NOTUM, NPHS1, NPTX2, NR2F1, NR5A2, NTRK1, NUF2, NUGGC, NUSAP1, NXN, NXNL2, NXPH4, OCIAD2, ODAPH, OLFML1, OMD, ORC6, OSCAR, OSM, OTOA, OTOGL, OTX1, OVOL1, P2RY12, P2RY14, PADI2, PADI3, PAH, PAQR4, PAX5, PBK, PCDH17, PCDH18, PCDH7, PCLAF, PDE1A, PDE1C, PDE3A, PDE7B, PDGFRA, PDGFRB, PDIA2, PFKFB3, PGA5, PHEX, PHGDH, PI16, PIF1, PIGR, PIGZ, PILRA, PIMREG, PITPNM3, PJVK, PKD1L2, PKD2L1, PKHD1L1, PKIB, PKMYT1, PLA2G4F, PLCD3, PLCG2, PLD4, PLEKHN1, PLIN1, PLXNA4, PMFBP1, PNMA2, POLQ, PPP1R1A, PPP1R36, PPP1R3G, PPP2R2B, PRAM1, PRC1, PRELP, PRICKLE1, PRR11, PRR15, PRR29, PRSS12, PRSS23, PRSS35, PRSS53, PSAT1, PTCHD4, PTCRA, PTGER3, PTPRO, PTTG1, PTX3, PYCR1, PYGM, QRFPR, RAB31, RAB6B, RAD51, RAPGEF4, RASGEF1B, RASL11B, RBP4, RDM1, REN, RGN, RGS1, RGS17, RHBDL3, RHBG, RHCG, RIMBP2, RIMS2, RIOX2, RNF175, ROBO2, RRM2, RSPO3, RTL4, RUNX1T1, SACK1D, SCG2, SCG3, SCGB3A1, SCN1B, SCN4A, SCRG1, SCTR, SCUBE3, SECTM1, SELE, SFRP1, SFRP4, SFTPD, SGIP1, SGO1, SH2D1A, SHBG, SHOX2, SIGLEC12, SIGLEC7, SIGLEC8, SIGLEC9, SIM1, SIX1, SKA1, SKA3, SLC11A1, SLC14A2, SLC15A3, SLC17A7, SLC1A2, SLC1A3, SLC22A23, SLC25A34, SLC34A2, SLC37A2, SLC4A1, SLC4A10, SLC4A11, SLC52A3, SLC5A2, SLC6A20, SLC7A11, SLC9A3, SLIT3, SMOC2, SNAI2, SNX22, SOX11, SOX5, SP140, SPAG5, SPAG8, SPATA12, SPC24, SPC25, SPEF1, SPHK1, SPMIP6, SPOCD1, SPSB4, SPTB, SPTBN2, SPTLC3, SQLE, SRPX, SSTR2, ST6GALNAC3, STAP1, STRA6, SUCNR1, SYCE1L, SYNGR3, SYNPO2, SYT1, SYT7, SYTL2, SYTL5, TAGLN, TBX2, TCEAL7, TCN1, TEF, TENT5B, TEX15, TFAP2A, TGM5, THRB, THRSP, THY1, TICRR, TK1, TLCD3B, TLE6, TLR7, TMEM163, TMEM178B, TMEM71, TMIGD3, TMSB15A, TMSB15B, TNFRSF10C, TNFRSF9, TNFSF10, TNNT2, TOP2A, TOX, TP53AIP1, TP73, TPD52, TPK1, TPSB2, TPX2, TREH, TREM2, TREML1, TRIB3, TRIM2, TRIM54, TRIM9, TRIP13, TROAP, TRPC4, TRPC6, TSACC, TSNAXIP1, TSPAN2, TSPAN7, TTK, TYRO3, UBE2C, UGT1A1, UGT2A1, UHRF1, UNC13A, UNC79, UPB1, UPK1B, VAT1L, VENTX, VGLL3, VIL1, VMO1, VSIG4, VSTM2A, VSTM2L, VWA2, VWCE, VXN, WDR91, WFDC2, WFDC5, WSCD2, XK, XRCC2, ZBP1, ZFHX4, ZMYND10, ZMYND15, ZNF334, ZNF385D, ZNF488, ZNF541, ZNF90
